Gene lists read by software from the paper's tables and supplementary files (Rummagene). Names were converted to human gene symbols, whatever the organism studied; row order is not kept.

Genes (9): KRT3, KRT9, KRT5, KRT7, KRT10, KRT14, KRT1, KRT4, KRT15
Column: 11356_2022_Article_18566.nxml--Explanatory_variable
Caption: carbon emission efficiency in the YRB. According to previous studies, this paper mainly selects 1**5**  Results of spatial lag panel TobitK1K2K3K4K5K6K7K8K9K10K11K12K13K14K15

Paper: PMC8757407
